Paper: PMC9729302
Gene lists read by software from the paper's tables and supplementary files (Rummagene). Names were converted to human gene symbols, whatever the organism studied; row order is not kept.

Column: 41419_2022_5472_MOESM1_ESM.docx-0-Gene
Caption: saline (PBS). The antibodies used for IHC, and IF are listed in Supplemental Table **S2**  Supplementary tables and figures
Genes (14): ETS1 TGFB1 GAPDH CXCL5 LAMA5 LAMC1 PLAU MMP9 LAMB1 CD163 IL4 CCL2 IL10 CSF1
